Paper: PMC10184413
Gene lists read by software from the paper's tables and supplementary files (Rummagene). Names were converted to human gene symbols, whatever the organism studied; row order is not kept.

Column: 40001_2023_Article_1137.nxml--Gene_symbol
Caption: from public database of The Cancer Genome Atlas (TCGA) repository (72 normal samples and 54**1**)  Gene list and coefficientTRIB3SLC2A3PMLCD44CDKN2AMIOX
Genes (6): CD44, CDKN2A, MIOX, PML, SLC2A3, TRIB3

Column: 40001_2023_1137_MOESM1_ESM.docx-0-gene_symbol
Caption: from public database of The Cancer Genome Atlas (TCGA) repository (72 normal samples and 54**1**)  Additional file 1: Table S1. The gene list of 19 cuproptosis-related genes and 254 ferroptosis-related genes
Genes (67): ALB, ANGPTL7, ARRDC3, ASNS, ATF3, ATF4, ATP6V1G2, ATP7A, ATP7B, BNIP3, CBS, CDKN2A, CEBPG, CHAC1, DBT, DDIT3, DDIT4, DLAT, DLD, DLST, DUSP1, FDX1, GCSH, GDF15, GLS, GPT2, GPX2, HERPUD1, JDP2, KLHL24, LIAS, LIPT1, LIPT2, LURAP1L, MT1G, MT3, MTF1, NCF2, NFE2L2, NLRP3, NOS2, OXSR1, PCK2, PDHA1, PDHB, PSAT1, PTGS2, RGS4, SELENOS, SESN2, SLC1A4, SLC31A1, SLC3A2, SLC7A11, SLC7A5, SRXN1, TRIB3, TSC22D3, TUBE1, TXNIP, TXNRD1, UBC, VEGFA, VLDLR, XBP1, ZFP69B, ZNF419

Column: 40001_2023_1137_MOESM1_ESM.docx-0-gene_symbol_1
Genes (65): ACSF2, AGPAT3, AKR1C1, AKR1C2, AKR1C3, ALOX12, ALOX15, ALOX5, ATP5MC3, AURKA, CAPG, CXCL2, DRD4, DRD5, EIF2AK4, EIF2S1, ELAVL1, FTH1, FTL, GABPB1, GCLC, GPX4, HAMP, HBA1, HIC1, HMGB1, HMOX1, HNF4A, HSD17B11, HSF1, HSPB1, IL33, IL6, IREB2, MAFG, MAP3K5, MAPK14, MUC1, NFE2L2, NGB, NNMT, NQO1, PLIN4, PRDX1, RB1, RELA, RIPK1, RPL8, RRM2, SETD1B, SLC2A1, SLC2A12, SLC2A14, SLC2A3, SLC2A6, SLC2A8, SLC40A1, SP1, SQSTM1, STEAP3, STMN1, TF, TFAP2C, TFRC, YWHAE

Column: 40001_2023_1137_MOESM1_ESM.docx-0-Gene_symbol
Genes (61): ACSL3, ACSL4, AIFM2, BMAL1, BRD4, CA9, CAV1, CD44, CDKN1A, CHMP5, CHMP6, CISD1, CISD2, CS, CYBB, DUOX1, DUOX2, EMC2, ENPP2, FADS2, FANCD2, FH, FLT3, FTMT, G6PD, GCH1, HELLS, HIF1A, HRAS, HSPA5, ISCU, JUN, KRAS, LAMP2, LPCAT3, MTOR, NF2, NFS1, NOX1, NOX3, NOX4, NOX5, NRAS, OTUB1, PGD, PIK3CA, PLIN2, PML, PRDX6, PROM2, SCD, SCP2, SLC38A1, SRC, STAT3, TFR2, TMBIM4, TP53, TP63, VDAC2, ZFP36

Column: 40001_2023_1137_MOESM1_ESM.docx-0-gene_symbol_2
Genes (65): ABCC1, ACO1, ACVR1B, ALOX12B, ALOX15B, ALOXE3, ANO6, ATG13, ATG16L1, ATG3, ATG4D, ATG5, ATG7, ATM, BACH1, BAP1, BECN1, BID, CARS1, CDKN2A, CDO1, DNAJB6, DPP4, EGFR, EGLN2, EPAS1, FBXW7, GABARAPL1, GABARAPL2, GLS2, GOT1, HILPDA, IDH1, IFNG, KEAP1, LONP1, LPIN1, MAP1LC3A, MAPK1, MAPK3, MAPK8, MAPK9, MIOX, MTDH, MYB, NCOA4, PANX1, PEBP1, PHKG2, PRKAA1, PRKAA2, SAT1, SIRT1, SLC1A5, SNX4, SOCS1, TGFBR1, TLR4, TNFAIP3, ULK1, ULK2, WIPI1, WIPI2, YY1AP1, ZEB1
